Paper: PMC2225983 (part 2 of 2)
Source: Rummagene, which extracts columns of genes from supplementary tables. Genes are given as human symbols even where the study used another organism, and not in the table's order.

Column: 1752-0509-1-56-S10.xls-Lact_all-HGNC_Symbol1
Genes (23): B4GALT1 CAMK4 ORM1 KHDRBS1 MAPK8IP1 H2AC21 PIGK NR5A1 SFRP2 PRDX4 TEF DBP ATP2B2 EPHA8 GNB4 IGF1 ABCD1 KCNJ4 GJB1 CST3 COL9A2 NPPA EGF

Column: 1752-0509-1-56-S10.xls-Lact_all-HGNC_Symbol2
Genes (119): PIK3R2 ERBB3 MAP3K13 ITK CTNNB1 FOSL2 NOA1 NHERF2 PITX1 HLF EIF2S3 VCL EGFR ERBB2 DLG1 STAB2 CEBPG CREBBP PNRC2 JUN FGF5 IGFBP2 ADCY2 NRIP1 IGFBP5 LALBA GJB2 BTK SNCA PLCG1 STAT3 EDF1 SOX9 PTK6 GRAP2 LYN CCT6A CASK TEF SERPINE1 GAS7 GNG4 FEZ1 PMM2 TCP1 TLN1 DUSP16 BATF EMG1 LRP1 GNG7 CCT3 NAP1L1 RECQL5 GNGT2 NPR3 IGF1R SMAD2 IGFBP6 SP1 TIAM1 RIPK3 AKT1 CTSS APBB1 FYN RASA1 KHDRBS3 CNPY2 IGFBP3 PRMT1 MRPS2 PEX19 CCT2 NPR1 PLCG2 IGFBP4 MAG MDFI SRC WBP4 IGFBP7 NCF1 MTREX IGFBP1 CTSB CSAG2 PIK3R1 CAMKK2 MAPK8 DLG4 NCK1 OCLN ALB HAP1 ALPG DLG2 CDK11B AHSA1 VTN DHX9 COMMD10 PGM1 HNRNPK HCK EFNA5 GPAA1 NDUFB9 ABCD2 ATIC DUSP3 APP DBP COL2A1 CEBPB IGFALS DDIT3 ABCD3 LRP2

Column: 1752-0509-1-56-S10.xls-Inv_selfonly-HGNC_Symbol1
Genes (590): ZNRD2 MAFK STAM UBE2M CDK2AP2 MAPK14 CCT7 SOCS3 MAP2K3 ORC5 GTPBP1 VCP NFKB2 NRP1 POLR1C UBXN4 ALG2 LARGE1 SNX9 MED28 ATP6V0B ATP1A1 CAPNS1 MAP4K3 SNAI2 JUP COL18A1 RALGDS C1QB ANG STXBP2 SNX1 SRI S100A13 PDGFA SLC25A4 PDGFRA TJP1 PSMB8 DNAJB11 PPP2CA PTPRK GJA1 TYRO3 IGFBP5 WDTC1 MAX DNMT1 SPOP NCOR2 LIAS TBCB PPP4C GET3 PRKCZ ACTN1 GGA2 LBP PMP22 OAT PSMB5 KLF6 CD81 SEC24C HDAC6 S100A10 TOLLIP RNPS1 DAXX ARHGDIA SUGT1 TRAF2 CASP7 ESD IL6ST PGD CDK4 LSM4 RGL2 IPO8 DAG1 PSMA5 NAP1L1 SEH1L SMAD1 IFNGR2 TNPO2 PKP4 SPTAN1 CSNK1D CDKN1A PDCD6IP DIAPH1 PSMA4 IGSF8 TIMP1 ACOX1 LAT COL4A2 THRA KPNA3 CDK5 CARM1 CCNG2 MARCKS VPS29 NPEPL1 BASP1 STX12 SORBS1 HSPA1A NFIB CITED2 SPARC DCTN1 DDR1 PACS1 CDK9 PSMA6 TESK1 ACVRL1 BCL10 AUP1 TOM1L1 CHRAC1 ATN1 SESN1 CTPS1 MYD88 CDS2 ITGB4 ANXA5 TGIF1 STXBP1 NEDD4 IQGAP1 MAP3K1 TRAPPC4 S100A8 HMGB1 LIMA1 CCT3 PLEKHB2 SNX4 TMEM9B BUD31 TFAP2C SAFB GLG1 PPP2R1A PTPA GAB1 FAS CCNT1 ARHGEF7 ATF2 NEDD8 FNTA CUX1 SNU13 CETN3 HRAS COL5A2 FUCA1 VEGFB TMOD3 BAX TRIP6 PGM1 EPS15 GLO1 ACTN4 PISD MXD4 MRPL58 ADIPOR2 CTBP1 TSC2 RRAS GLRX3 S100A6 PSMD7 CAPZA2 SRRM1 LSR ARHGDIB PDAP1 VPS26A PSMD14 LAMA5 NFKBIB USP8 BNIP2 EPN1 RFC2 GPS2 CD63 GNAI2 MAGOH PRPF6 SNX6 F11R PHC2 ANXA11 MARK3 TRAPPC1 PSMD8 HNRNPH3 MATR3 ETHE1 RASSF1 G3BP2 ADAM9 GIPC1 DUSP11 PLCG2 USP5 PEX19 ANK3 RAD23B DFFA FBN1 ZFAND5 MRPS12 ERBB3 NFS1 PSAP AKTIP MRPS34 BTRC CSTB ERG28 TM7SF3 PSMA2 RAF1 YWHAG PSMB10 ARL6IP1 IFNAR1 GOSR2 TFAP2A HSD17B4 PSME1 EIF6 FERMT2 ATP6V1B2 ESRRA PROS1 SEC23A SMN2 LSM2 CD93 PSMC1 C3 LTA4H SERPINB9 ZDHHC3 PDLIM7 EDF1 RNASE1 PAPSS1 PRKCSH STAT6 DDX56 SUPT5H CSF1R CPNE3 SAT1 BGN PSEN2 MAP4 NFE2L2 KLC1 LSM3 TRAPPC3 LAPTM5 LGTN TRIM28 CDKN2D SKI VPS4A TPM1 RTN4 PRKD2 B4GALT3 ANAPC2 PTPRF MORF4L2 CAP1 SLC25A20 APP MAF1 PSMA7 IPO11 POLR2H PIAS2 MDM2 DUSP16 LAMC2 UNC119 RNH1 BACH1 CAST CSNK1E ELL SIVA1 CTSD VPS28 HSPB8 ACTR2 CTNNB1 LTBR APBA3 NEU1 MC1R SNAPIN NUB1 CASP8 CEBPB HDAC5 PEX11B ETS2 SLC25A11 PNRC2 YWHAH UBA1 GIT1 ATP6V1D ARHGEF1 CLDN3 CDC42EP4 GTF3C2 FLII NDUFA6 BID PSMD11 TNFRSF1A MNAT1 RCAN1 CIRBP CCT8 DCTN6 EYA2 COL5A1 RAB11B CD14 CTSA PDZK1IP1 MCRS1 PAK2 SQSTM1 SNRPD2 PDE6D WWC1 IKBKG ANXA3 POLR2A GYG1 WFS1 NFYA ATG12 SNRPA LMNA SCAMP1 TLN1 SSRP1 SLC9A1 ARHGAP1 DCTN2 NFE2L1 FBXW2 ITGB5 TP53 FBLN1 DNAJB1 MBD1 CD9 CASK BECN1 PSEN1 PFDN2 EIF4EBP1 DCN DRG1 GABARAP KCTD17 PAFAH1B3 CTSB RAB8A ILK MYO6 RGS19 S100A1 WARS1 PRNP FBXW7 TGFB3 PSMB7 KAT7 UBTF PSMB2 ERGIC3 PRKACA MYH9 BAG6 JUND DCK TNIP1 BCL2L1 DAZAP2 IL11RA HIP1R BCAP31 DCTN5 CSNK1G2 PSMC3 SMC3 ATP6AP1 RNF11 MAPKAPK2 CHMP7 AP2A1 ABL1 NECTIN2 PSMC6 HSPA4 JAK2 NOTCH1 LRRC59 H2AX G3BP1 STX2 STX5 LRP1 NME3 PTS OSTF1 AP3S1 MAPK1 DDB1 NR1H3 KRT7 ZMYND11 COPS6 GRN LAMA4 IGF2R CORO1C AKR1A1 HERPUD1 MNT PSMD13 PHYH ITGB1 CUL1 UCP3 WDR1 DUSP6 ELN ATP6V1H SMARCB1 SMARCA4 ESYT1 PDRG1 AGFG1 ACP1 ANAPC11 RIT1 FLNB HTATSF1 GAS6 MARCKSL1 NAPA LGALS1 SNIP1 PSMB9 PSMB6 FLOT1 RB1 PIK3R1 GOLM1 NPEPPS PSMB1 SELPLG ITGA3 KLF13 GPC1 STX6 BLMH SH3BP2 SRSF9 CHMP4B PSMD3 GTF2A2 RWDD1 NXF1 YWHAB PTPRS GANAB MAP3K3 BAG3 MRPL4 NFIC FBXW4 CLK3 DDX24 CHKB EIF1B MAPK3 ACTR3 PEF1 PDLIM1 LAMTOR3 BIN1 NUCB1 SPTBN1 SEL1L EIF3C EHMT2 PSMB4 SGTA MAP2K5 NECAP2 RELA GTF2I IFNAR2 BAD TDG GPN1 ATP6V1E1 SNX2 REEP5 NAE1 HARS1 DNAJB6 GATA3 MTIF2 FBLN2 EZR WDR6 MAPRE1 SDCBP ECH1 VCL PSMA3 EIF2B2 RBM17 IDH2 AP3D1 POM121 CTBP2 RBM8A DLST GCH1 STAT3 LAMB3 KIF1C TCF7L1 MAP4K4 ETFB MFAP5 JUNB SHC1 U2AF2 GSK3A RPGR AP3B1 STX4 NFIX SERPINH1 VBP1 COL6A1 ODC1 RRAGC ATP6V0D1 DYNC1H1 LGALS3BP NF2 SCARB2 ENG JAK3 FKBP10 RUNX1 CANT1 MSN RPS6KA4 C1QC CTTN TGFB1 PSMC2

Column: 1752-0509-1-56-S10.xls-Inv_selfonly-HGNC_Symbol2
Genes (596): IFNAR2 SLC9A1 GSK3A DCN TGFB1 HNRNPH3 FLII MRPL58 BGN MAP3K1 IPO11 CDC42EP4 SNU13 DNAJB11 SLC25A20 LTA4H NAE1 STAT6 PSMA6 IGSF8 STX6 HMGB1 RAB8A HSPA4 RALA G3BP2 CDK4 HSPA1A ANAPC2 ELL GAS6 ORC5 SNX6 MAPK14 PIAS2 ETS2 CTBP1 COL18A1 PKP4 LSM2 CITED2 CLDN3 WFS1 S100A6 JAK2 SRRM1 PSMD14 NFKBIB GIPC1 SMN2 CASK CCT7 TRAF2 APBA3 CHMP4B ARHGAP1 PRKCZ ARHGDIA CAPNS1 ACTN4 VEGFB CDS2 MYO6 YWHAG KLF13 SEH1L RALGDS CDKN2D BID IKBKG ACVRL1 GYG1 PDLIM7 ANXA3 MAP4 SDCBP SHC1 MATR3 MAP4K4 HIP1R PACS1 GCH1 BCL10 ATP6V1D DAZAP2 DDR1 ANG MARCKSL1 ACTR2 AP2A1 LRRC59 PTPRS NECAP2 EDF1 CSF1R CTSA BACH1 ATF2 BNIP2 ESD STX12 NFKB2 PDGFRA C1QB PGM1 SUGT1 SMARCA4 GRN AP3D1 BAG6 RB1 AP3S1 ALG2 FNTA NEDD8 STX2 VPS29 PSMC3 PGD CHMP7 ZMYND11 IDH2 NFS1 NPEPL1 UBTF PDAP1 RNH1 LTBR NFE2L2 NF2 STXBP2 PSMA2 SKI DIAPH1 ESRRA GLG1 LIAS WDR6 TNIP1 POLR2A GTF2A2 ENG STXBP1 ACTN1 ACTR3 MAGOH HERPUD1 CPNE3 COL6A1 PNRC2 STAT3 BAX PAK2 PSMB9 TFAP2A MAP2K3 DCTN5 USP8 PDLIM1 CCNT1 CORO1C PHC2 RPGR LGALS3BP SNX4 NRP1 SNX9 TGFB3 FBXW4 ERGIC3 CSTB LAMC2 CAP1 PSMC6 RUNX1 ABL1 AGFG1 MAF1 NAP1L1 FKBP10 PIK3R1 LBP PSEN1 FLNB PSMD7 PRKAR1A PSMA7 AKTIP NXF1 SSRP1 SLC25A4 CTNNB1 MAFK PLCG2 JAK3 MC1R SUPT5H SOCS3 SEC24C DCTN2 MBD1 IL6ST SERPINB9 PSMD13 CSNK1E S100A8 SAT1 TFAP2C TGIF1 PFDN2 GPC1 S100A1 WDTC1 ATP6V0B RCAN1 NFIX DDX24 ARL6IP1 RFC2 ANXA11 PTPA USP5 ERBB3 FBXW2 MED28 CDK2AP2 AKR1A1 BAD SAFB CASP8 PSMB8 JUP CUL1 SESN1 VCP PSMC2 NOTCH1 SIVA1 SNAI2 COL4A2 IFNAR1 COL5A2 EPS15 MAPK1 BCL2L1 SNRPA TNPO2 RRAS LIMA1 MXD4 PDZK1IP1 ZDHHC3 GPS2 DNMT1 CHKB IFNGR2 MAP4K3 SRI MAP2K5 CSNK1G2 ZNRD2 DYNC1H1 ATG12 GTF3C2 TSC2 HDAC6 ATP6V0D1 DUSP11 GABARAP GLRX3 COPS6 CIRBP LAPTM5 HRAS PPP4C DDB1 NAPA DCTN1 BAG3 GTF2I LAT FAS TRIM28 BASP1 ECH1 PSMA5 CDK9 MYD88 NCOR2 CTPS1 VPS26A TRAPPC4 PPP2CA TMEM9B EIF3C EIF4EBP1 RTN4 UBXN4 ITGB5 ATP6V1E1 KAT7 MAP3K3 BCAP31 HSD17B4 SNX2 CETN3 NUCB1 IGF2R SERPINH1 CDK5 TCF7L1 FBLN2 TMOD3 MSN RAB11FIP5 B4GALT3 PSMB5 SNRPD2 CD93 PSAP S100A13 PSMC1 SCAMP1 LSM4 ANXA5 TLN1 PEF1 MORF4L2 LMNA DAXX RRAGC NR1H3 MAPKAPK2 CDKN1A RGL2 POLR2H DSTN ERG28 MNAT1 IL11RA ANK3 OAT SNIP1 UBE2M NFIC GGA2 PTPRK SEL1L PSMA3 SPOP ATP6V1B2 DNAJB6 LSR EHMT2 PAFAH1B3 DUSP16 WARS1 EZR ODC1 ACP1 KRT7 ETFB TRIP6 TRAPPC1 MNT C1QC IGFBP5 GTPBP1 PSMB10 AUP1 ITGB1 PSMD11 CUX1 BLMH PRKACA OSTF1 F11R CTBP2 EPN1 NECTIN2 SMC3 SQSTM1 DRG1 CD63 CEBPB DCK PSEN2 TDG CLK3 PEX11B RNF19A PEX19 ATP1A1 ETHE1 PTPRF NPEPPS TPM1 ATP6AP1 TM7SF3 ITGA3 CSNK1D DDX56 GATA3 NDUFA6 SELPLG ATN1 SMAD1 RASSF1 KCTD17 CCNG2 ELN CCT8 STX5 DFFA BIN1 ATP6V1H GLO1 LAMTOR3 CASP7 MYH9 ARHGEF7 MAX GIT1 GNAI2 GAB1 FBLN1 RNASE1 TYRO3 PSMA4 UCP3 SNAPIN CCT3 LSM3 MRPL4 VCL PROS1 RBM17 POM121 DUSP6 PSME1 SRSF9 C3 UBA1 IQGAP1 PRKCSH TP53 CD14 LGALS1 HDAC5 CARM1 MARK3 RAD23B SLC25A11 FBN1 LAMA4 VPS4A REEP5 CD81 THRA MDM2 PLEKHB2 CTSD DCTN6 NEU1 RNPS1 RELA EIF2B2 STX4 PRPF6 KIF1C EIF6 TNFRSF1A CANT1 SCARB2 MCRS1 KLC1 TRAPPC3 ADAM9 WWC1 SORBS1 ZFAND5 CHRAC1 KDELR1 SGTA TJP1 KPNA3 FERMT2 ARHGEF1 FLOT1 PSMB6 DNAJB1 SH3BP2 ESYT1 H2AX TOM1L1 STAM NFIB YWHAB MAPK3 JUND ANAPC11 SEC23A MFAP5 ADIPOR2 PISD PAPSS1 PMP22 YWHAH COL5A1 U2AF2 VBP1 BECN1 VPS28 PSMB2 PTS DLST RIT1 IPO8 JUNB SPARC ACOX1 PPP2R1A GPN1 ARHGDIB CTSB RPS6KA4 PDGFA S100A10 HTATSF1 RAF1 TBCB DAG1 RBM8A NUB1 TESK1 RNF11 NFE2L1 MAPRE1 GJA1 PSMD8 LRP1 FBXW7 BTRC NME3 MRPS12 WDR1 GOSR2 BUD31 LGTN SMARCB1 PDCD6IP NFYA PSMB7 GET3 HSPB8 MARCKS UNC119 MTIF2 SPTAN1 AP3B1 CTTN KLF6 POLR1C CAST SNX1 GANAB RGS19 ITGB4 CD9 RWDD1 APP ILK CYTH2 CAPZA2 EYA2 HARS1 TOLLIP NEDD4 FUCA1 PRKD2 PSMB4 PHYH G3BP1 PDRG1 TIMP1 PDE6D LAMB3 RAB11B LAMA5 LARGE1 EIF1B SPTBN1 PSMB1 GOLM1 PSMD3 PRNP

Column: 1752-0509-1-56-S10.xls-Inv_all-HGNC_Symbol1
Genes (904): POLR2H GABARAP SCAMP1 MAP4K4 ITGB1 MAPKAPK2 MAP4 POLD1 ARHGEF7 CD14 SPTAN1 MRPS18B TCF12 PHC2 CYBA PTPRK TM7SF3 BTG1 CAP1 PHYH ARL6IP1 FUBP1 EPS15 HARS1 FBN1 LGTN GPC1 RASSF1 NF2 RWDD1 HTATSF1 CDKN1A ARHGDIB PEX19 PAFAH1B3 POLR2F PSEN2 IGFBP5 ZC3H11A ACTN1 TFAP2A TMEM9B H2AX SEC23A RBM8A PPP2R1A KLC1 ECH1 COA3 RUSC1 PEX11B ITM2C IFNAR1 SMPD2 NFKBIB CDC42EP4 SH3BP2 PHF1 GAS6 CYTH3 FBXW7 STX5 ZMIZ2 TP53 PSME1 MRPL58 PTTG1IP DCK CASK GSK3A MACF1 GUK1 ITGB5 ZBTB22 MAP3K3 YWHAG NONO WFS1 SKIC8 TJP1 CD63 DDB1 PARL SEH1L PSMD7 ACTR2 DRG1 PLTP GTF2A2 IL11RA PMM1 EPHX1 DYNLRB1 PLEKHB2 RAB34 VPS72 GOLM1 TNIP1 GNG12 KLF6 GLO1 CNPY2 NFE2L1 MRPL4 FBXW4 PKP4 RAB11B UBTF PEF1 KRT8 RNF19A MAX JUP CYB5R3 CDK2AP2 SMYD2 PSMC6 UBAP2L PTGES2 VBP1 GCH1 ACTR10 MXD4 NECTIN2 DPAGT1 PACS1 ANXA1 ITGB4 APP FUCA1 CDK4 JOSD1 DOCK9 SLC25A4 GIPC1 SEPTIN7 TXNRD1 DCTN3 GLRX3 PPP2CA PTPRCAP PSMB6 GSR PSMD3 BAX BLMH SURF1 SNAPC2 SERPINB6 IFT27 CPNE3 ORM1 IGF2R PSMD8 BMI1 CITED2 C9orf78 INHBB RALB ERG28 TSC2 CD9 C1QC NFS1 DNMT1 F3 COL6A2 NDUFA6 PCBP1 FBXW2 OTUB1 WDR1 TRAK1 PDE6D U2AF2 MC1R DNAL4 MNAT1 WSB2 SIN3B IDH2 CXCL12 PRPSAP1 CLTB MAP2K5 CDK5 KRR1 RNF11 CPE RCOR1 TYRO3 PEG3 BAD NAE1 PSEN1 TRAPPC4 CDS2 LCN2 CDK9 CTSB PCOLCE TRIM41 CPT2 DIAPH1 NFYA CNN3 AGFG1 ANAPC2 PDAP1 MCRS1 MVP CCT8 ALYREF FKBP10 HNRNPM AP2A1 NXF1 DAXX F11R EMC8 MAPK3 DGUOK FLNB IQGAP1 TNFRSF1A PSMB10 WFDC2 FLOT1 VCL ANXA3 RIT1 S100A8 MGLL CLTA ELN TYROBP GSTT1 DDX56 KAT7 HP HDAC6 TNPO2 SMC3 NDRG1 TAF6L ADAM9 ESD G3BP2 STXBP2 SORBS1 CANT1 DPF2 MLF2 MAF1 NPEPL1 ADRM1 MARK3 DUSP6 RBM17 NFIB SLC4A3 SNRPA LAPTM5 MRPL9 RGS19 COPS6 CUL1 TIMP1 DCTN1 LSM3 DBNL MARCKS PSMD13 CD74 TGFB1 RAB11FIP5 SQSTM1 SLC25A20 ABL1 SNX9 ACTN4 COX7A2L GOSR2 RPS6KA4 GATAD2A HSD17B4 FERMT2 NRDC IARS2 MORF4L2 DNAJB1 MYH9 PTPRF KLF5 ZNF622 DUSP11 AGPAT3 PSMB5 ZFAND5 PNKP STAT6 G3BP1 CHKB PPP4C IL10RB MRPS12 DCTN6 UCP3 NDUFV1 COL5A2 EZR VPS29 MRPS10 DNAJB11 RUNX1 PSMA5 ITPR2 NME3 TRAPPC1 VPS4A GATA3 B4GALT3 OGDH SLC3A2 DSTN CHD4 NDUFB5 EFNA1 MAPK6 MRPS34 ARHGEF1 MAGOH LMNA RAD23B NCKAP1 CASP2 RAB8A NDUFS2 TEAD4 DBNDD2 NEDD8 NPDC1 SMN2 CHRAC1 TBC1D15 COL6A3 GLG1 ANK3 GGA2 TNFRSF21 PAPSS1 S100A1 DDR1 TOLLIP SLC9A1 PRKCZ PSMB1 CIAO2A CLU CPOX PMP22 AKR1A1 NR2F6 CCT7 TBCA MED12 S100A10 MAPK14 YWHAB UNC119 MAPRE1 RRAS ITGA3 FARS2 RALY IGSF8 ATP6V1E1 ADISSP ORC5 WDR45 PSMB4 NUCB1 TRIM28 HNRNPLL AHNAK DUSP16 NAGK CAPRIN1 GTF3C2 ENG MED28 ILK GTF2I IPO11 MAFK KLF10 RENBP FLII RB1 RABAC1 ACP1 PTPRS DNAJB2 BECN1 RALGDS GAB1 SRSF9 C3 BRD4 KRT7 PTMS DCTN2 PSMC2 ACVRL1 BNIP2 GNA11 TIMM17A MAP2K3 BCL10 ATXN2 TFAP2C PRPF6 LITAF MGP HERPUD1 STX12 TIMP2 NEDD4 BTG2 MSN AP3S1 SMAD1 ANXA5 PDCD5 PSMA4 KLKB1 CAST PTPA BACH1 AAMP SASH1 CETN3 EIF4EBP2 NRP1 MCM3AP SUGT1 MCAM STAM PSMA7 MARCKSL1 CSNK1E LSM4 SPTBN1 MAP3K1 SOX18 CTSS VCP THRA ACOX1 COL6A1 LAMP2 HRAS NAP1L1 EHMT2 C1QB NFE2L2 DDX24 PNRC2 ZMYND11 RSU1 DCTN5 FBLN1 LRRC59 ELOF1 ETS2 WNT5B CTBP2 SMO ZNRD2 PSMD11 DLST GTPBP1 GNA12 SNU13 BCL2L1 RAB31 PSMB2 PSMA2 RGL2 LAMTOR3 BBLN SNX1 EIF6 ZDHHC3 ATP6V0D1 FAS CLK3 LSM2 TBCB ADIPOR2 INPP1 ADAM10 ELL PSMA3 NEU1 GYG1 POM121 ESRRA PI4KA HDAC5 IFNAR2 ATF2 MRPS14 RAB5C SDCBP RPGR WARS1 MYD88 WNK4 STARD3 CCT3 YWHAH XPO6 PISD NFIX APLP2 CARM1 TCF7L1 PSMA6 SPTLC2 CAPZA2 ATP6V1A SLC12A2 RBP1 RALA RCAN1 NAB1 GNAI2 JAK2 WBP1 EHD1 COL5A1 GIT1 SNX4 NUB1 BID HIP1R ATP6V1D JAK3 PLCG2 APBA3 LAMA5 LIMA1 NCOR2 SMPD1 LRP1 ERBB3 DNAJB6 BBS1 POU2AF1 PYGO2 PRKACA RNASE1 SHC1 REEP5 JUNB CA6 GABARAPL1 SESN1 SRRM1 NMT1 FLOT2 DYNC1I2 EDF1 HPRT1 STAT3 RABGGTA KLF13 DAZAP2 NELFE DHX30 LGALS1 KDELR1 CLIC1 CAVIN2 ARHGDIA STX2 DNM1L COL18A1 SPOP SSBP1 WWC1 CTNNB1 MATR3 SEC24C USP5 NFIC FBLN2 MBD1 ANKFY1 PARP2 RNPS1 RRAGC LAMC2 MAP4K3 MRPL11 KIF1C SPAG7 LYL1 SKI MAPK1 NOTCH1 CUX1 CHMP4B HDAC7 ATN1 AKTIP CEBPB TRIM11 SIVA1 CTSD GCLM VPS26A ATP6AP1 CX3CL1 PDLIM7 PDRG1 RELA PDCD6IP MRPL36 PTS POLDIP3 CDKN2D PGRMC1 HINT2 KRT19 HDAC3 ERGIC3 PFDN2 PPP1R7 TXNDC17 FNTA GJA1 MDM2 RECK TSNAX STX6 MAN2B1 SNIP1 CTTN PSMC1 ADCY6 TRAPPC3 LAMA4 ARFRP1 HSPA1A IRF8 COL4A2 BTRC IPO8 ATP5IF1 OTUD4 CCNT1 CSF1R AMFR CLPP S100A6 PIK3R1 AP3D1 UGT1A1 KPNA3 PDGFRA POLR2A PSMB8 TCTA NPEPPS UBA1 UBE2M PRKCSH SSPN ALG2 S100A13 CAPG TGFB3 SPART GANAB SAT1 PDLIM1 OAT CTPS1 PABPN1 RIN2 MRPL40 MFAP5 PHKA2 CSNK1G2 RNF4 NDUFA7 LBP NOP53 WDTC1 ARID1A SBDS USP8 COMT JUND KCTD10 BCAP31 JPT1 GPN1 TOMM70 EIF4EBP1 GALNT2 COMMD2 ACTR3 NCF4 LARGE1 KCTD17 PDZK1IP1 CCNG2 TGIF1 PSMD14 EFS BAG3 SNAI2 CLDN3 CTSA PGLS HNRNPH3 ANAPC5 MRPL18 LTBR CYTH2 HSPB8 SAFB CSTB SMARCB1 ETFB CUL4A IKBKG TOM1L1 GRN ARHGAP1 ASAP1 GABPB2 PPA2 UFC1 TLN1 CLEC3B PRKAR1A SERPING1 HSPA4 ANAPC11 RNH1 LIAS EGLN2 GJB2 TNXB VEGFB CELF6 AP3B1 ATP6V1H RAMP2 SOCS3 MOB1A RTN4 IDUA POLR1C SNX2 EIF3D SEL1L TPM1 STXBP1 ATP1A1 MYO6 TRIP6 CAPNS1 PRKD2 CHMP7 LCAT NDEL1 EIF4B DRAP1 USP4 MTIF2 FIBP SELPLG GET3 TDG NR1H3 DCN PDGFA NFKB2 TSC22D1 SMARCA4 CHMP2A BCL2L13 SPARC PITPNM1 PGD LGALS3BP HMOX1 SNAPIN GDI1 FOXK2 TXNDC5 RPIA FBXO38 MNT PRNP RAF1 BIN1 CTBP1 TNFAIP1 EIF2B2 ATP6V0A1 TMEM131 ETHE1 LAMP1 LAT CNOT12 NECAP2 SGTA IFNGR2 SSRP1 IL6ST MRPS18A BUD31 ODC1 CXXC1 UBXN4 TESK1 ANXA11 EYA2 ATRAID SLC25A11 CASP8 RYK LSR CASP7 PLEKHA1 PSMB9 SERPINB9 ANG EIF3C GPS2 DAG1 ATP6V0B SUPT5H SERPINH1 TMOD3 EIF1B FCF1 OSTF1 TRAF2 BAG6 SCARB2 AUP1 PSAP GPD2 HMGB1 PSMC3 KIFAP3 TRIM25 IP6K1 STX4 ESYT1 PLXNB2 CD81 UBA7 ATG12 CD93 CIRBP LAMB3 LTA4H CNOT3 PTPN9 PSMB7 SRI SLPI VPS28 ZNHIT1 PIAS2 SNX6 MAGED1 ATP6V1B2 RFC2 CSNK1D BGN DYNC1H1 NRTN CORO1C TAP1 PAK2 PGM1 NSMCE4A SNRPD2 EPN1 WDR6 NAPA DFFA BASP1 ZDHHC16 PROS1
